Paper: PMC13730122
Gene lists read by software from the paper's tables and supplementary files (Rummagene). Names were converted to human gene symbols, whatever the organism studied; row order is not kept.

Column: v1.xml-Table_1-Common_genes
Genes (17): BHLHE40, FBXL3, PER3, VIP, PER2, BMAL1, BHLHE41, AK5, NPAS2, RGS16, CSNK1D, FABP7, CLOCK, CRY2, SIK3, HCRTR2, CRY1
